Paper: PMC5354742
Source: Rummagene, which extracts columns of genes from supplementary tables. Genes are given as human symbols even where the study used another organism, and not in the table's order.

Column: oncotarget-08-9425-s003.xls-Table_S2-Unnamed_1
Caption: genes that, inter alia, provide a sufficient positive feedback to keep the system active (**Supplementary Table S2**)
Genes (52): BIRC3, DUSP10, TRIB1, RND1, HRG, BMPER, SIPA1L2, TFF3, VCAM1, CXCL2, COL4A1, GSTA1, CSRNP1, APOE, TSPAN15, ADAMTS1, TIMP1, FMNL3, TCEAL2, RCAN1, TP53INP1, IL6, PTGS1, AMBP, PLVAP, TSPAN13, FGL1, LAMB1, A1BG, RAP2A, CXCR4, FOSL1, MGP, IGFBP5, BTNL9, ANKS1A, HIGD1B, MT1B, IER3, ITIH1, APOC1, C4BPB, RBP7, RBP1, MAST4, EDN1, ESM1, CCN2, PLK2, ABCC5, ZNF783, PTGR1

Column: oncotarget-08-9425-s003.xls-Table_S2-Unnamed_2
Caption: genes that, inter alia, provide a sufficient positive feedback to keep the system active (**Supplementary Table S2**)
Genes (373): DSE, TOR1AIP1, FNIP1, TLE4, ASAP2, RAB31, ARHGAP23, CA12, USP46, PMAIP1, C9orf72, UBTD2, MTRES1, STX12, ELF4, TNFAIP3, ARL5B, PFDN4, PAWR, ZFC3H1, EFEMP1, DCLK1, GULP1, MRPL14, PARD6B, CEP126, NUAK2, NAPEPLD, RPL37, COMMD6, FZD8, XRRA1, IL6, MRPL43, HEBP2, GNAI2, ZBTB5, CXCL2, CAP2, DOK1, ANKRD12, FAM110B, RBM24, CXCL1, SVEP1, BRCC3, ISOC1, ZFP28, SSBP2, NABP1, GCNA, ZBTB10, CRTAP, NFE2L2, TBC1D23, MAGEH1, NR4A2, SEPHS1, USP38, BACH1, AFDN, NKX3-1, AGGF1, KLHL15, CCM2, TRIM36, C6orf141, STOML2, HTATIP2, PDLIM5, IPO5, ATF7, CPEB2, MACO1, KCNJ2, HRH1, SERF2, LATS2, ZNF275, TIPARP, LTAP1, CSRNP1, KITLG, UBE3B, KSR1, EGFR, YPEL2, DLG3, R3HCC1, ATRX, ZNF30, TXLNG, VPS4A, PGM2, TRMT1L, POLR1H, ACVR2A, TCEAL8, C6orf89, DAGLB, TPCN1, ZNF20, ARHGAP27, GALNT12, MAN2A1, PPM1D, PLSCR1, CD44, SLC35D2, TNFRSF1A, CD83, STK3, OSBPL3, KHDC4, FAM241B, CBX4, SSR3, IRS2, TNRC6B, FKBP11, ID2, RAPGEF1, SNRPE, HAPSTR1, PTAR1, EPM2AIP1, FANCF, NRG1, MCAM, LTBP1, GFPT2, MYH10, RNF144B, VANGL1, ID4, USP54, ARHGAP17, TK2, MED24, LLGL1, AEN, PINX1, MORC2, TLE1, HIPK2, CDK5, B3GALT6, FLNA, TOMM5, ZBTB21, MYCT1, YIPF5, SLC25A33, KCTD12, SLC25A20, PNRC2, INO80C, GEM, SIPA1L1, ZNF764, LRRC49, ARL1, E2F3, MAST4, ZC3H12C, KLHL29, SDHAF3, SACK1D, DHX32, MAP3K8, CTNNAL1, POLI, KRT10, ASXL2, AKAP13, POGK, KRT85, WLS, MB21D2, PPP3CC, GARRE1, FZD5, ADAM19, SREK1IP1, KLF9, CXCL3, TP53I3, ASPHD1, BCL2L11, RBAK, RBM15B, ST3GAL6, KIAA2013, S1PR3, CSNK1A1, FEM1C, FZD7, LDLR, FMC1, COX18, ARHGEF28, DNM3, FPGT, GEMIN6, NDUFA5, TPP1, EFNB2, LMCD1, CALM3, MCL1, RRP36, NFAT5, SLC25A37, BTF3L4, IDI1, RUNX2, PACSIN2, HDAC9, HSPA14, PRRX1, LUC7L, PRDM2, GORAB, IL6ST, PAXBP1, BCHE, CROT, DENR, DRAM1, KIAA1217, SLC39A14, SPRY2, PFN2, NFKBIZ, LHFPL6, TMEM17, PTGER4, ADCK2, GGCX, ZNF655, ZNF670, SASH1, MYLIP, LIF, EPG5, PCM1, TMEM182, SEC31A, RAPH1, CPD, PTPN1, JUN, SOCS3, SIRT1, ZNF627, RYBP, JUNB, NQO2, SLC22A1, ZNF322, FOXO3, MRPS16, NFKB1, WSB1, EEA1, SPTSSA, CRISPLD1, MRPL41, EPHB2, LTV1, CYLD, TRAPPC10, SLC25A27, FAS, GPATCH2L, KLHL21, NUP50, ARL13B, HNRNPDL, CDC42EP3, SIPA1L3, GKAP1, COBLL1, DCP2, DAB2, EPHB4, HIVEP2, CEP76, FAM110C, TJAP1, CHMP4C, PIK3CD, SNX19, PIGC, ASB1, HBEGF, EIF5B, SLC2A3, CIDEC, WDR20, RSRP1, CRISPLD2, BNC1, SUSD6, NUFIP2, IER5, IRAK2, ZNF138, OGFR, VGLL3, CCNYL1, SGMS2, GCH1, PRPF38A, RUNX1, SEC11C, SNRPF, TUBB2B, ASCC3, TRAF4, GOLGA2, TNIK, NRP2, FIGN, TRAM2, AMPD3, RAB27A, MRPL16, PLAGL2, EPSTI1, RCOR1, BGLAP, ZNF92, YOD1, MSL3, SCARA3, FNBP1, NQO1, ZNF79, FAM53A, ING3, HSPB8, PNPO, ARID5B, C1QTNF5, DNAJB9, CSTA, SPNS1, CLDN1, TXNDC16, BRI3BP, ELAVL2, FOXN3, TNPO1, PHF23, RPL35A, ZNF280B, SLFN11, IL33R, MEIS1, TNFAIP8, SPAG9, BCL6, EPAS1, NFIL3, ALG14, CBR1, MTERF4, CDKN2AIP, CSRP2, CHD1, BAMBI, TUFT1

Column: oncotarget-08-9425-s003.xls-Table_S2-Unnamed_3
Caption: genes that, inter alia, provide a sufficient positive feedback to keep the system active (**Supplementary Table S2**)
Genes (21): S100A3, LAMC1, COL5A1, CFLAR, LAMA1, IFNGR1, SMU1, RNF213, WNT5A, NFKB1, ITGAV, STAT1, ABI1, IFNK, IL6, CSF2, TJP2, PPA2, BTG1, PAPPA, RASEF

Column: oncotarget-08-9425-s003.xls-Table_S2-Unnamed_6
Caption: genes that, inter alia, provide a sufficient positive feedback to keep the system active (**Supplementary Table S2**)
Genes (66): PMP22, PLPP3, PRKCA, SERPINE2, LTBP2, TAGLN, COL3A1, TGM2, FSTL1, CDH11, SLC22A4, NREP, LUM, ZEB1, FGFR1, FGF2, SRGN, SYT11, HAS2, CDH2, COL6A3, LTBP1, NID2, SERPINE1, IGFBP3, SYNE1, TMEM158, DLC1, SULF1, NR2F1, TUBA1A, EMP3, IL1R1, PTGER2, TNFAIP6, RGS4, FN1, CCN2, ABCA1, NRP1, COL1A1, SPOCK1, TFPI, MAP1B, TPM1, MMP2, FBLN1, PTX3, CDK14, FBN1, FBLN5, EML1, RECK, ADAM12, PLAT, COL6A1, COL5A1, WNT5A, CDKN2C, VIM, VCAN, MME, CYP1B1, GALNT10, MYL9, LOX

Column: oncotarget-08-9425.nxml--Triggering_extracellular_ligands
Caption: obtained in microarrays and by RNAseq analysis of 4 transcriptome libraries of TISCs (Table **2**)  Comparative analysis of the functional groups of genes in transcriptome libraries obtained for cancer stem cells of several types of cancerNfatc2Tal1Gata6Tcf7l2Sox9FOSL1NFRBTLENFAT5RA/UNXNKX3.1NR4a2PLAGL2STAT1NFKB1BTG1NFIXNFYBSPI1TFDP1
Genes (11): CSF2, IHH, NRP2, PAPPA, LTBP1, NRG1, WNT5A, EGFR, IL6, LIF, IGF1

Column: oncotarget-08-9425.nxml--Transcription_factors
Genes (11): NFKB1, NKX3-1, STAT1, FOSL1, NFYB, BTG1, PLAGL2, SPI1, NFAT5, NFIX, TFDP1
